Paper: PMC7714153
Source: Rummagene, which extracts columns of genes from supplementary tables. Genes are given as human symbols even where the study used another organism, and not in the table's order.

Column: pbio.3000967.s011.docx-0-Gene_spiecies
Caption: target genes by the ΔΔCt method. Primer pairs used for RT-PCR are listed in **S5 Table**  Primer sequences for quantitative RT-PCR.(DOCX)  Click here for additional data file
Genes (8): ADAM17, GAPDH, IL10, IL6, NPPA, NPPB, TNFRSF1A, TNFRSF1B
